Paper: PMC3763965
Source: Rummagene, which extracts columns of genes from supplementary tables. Genes are given as human symbols even where the study used another organism, and not in the table's order.

Column: emss-50978.nxml--Gene_symbol
Caption: The key genes involved in vitamin D pathway (**Table 1**)  Vitamin D pathway candidate genes and their functionsDHCR7CYP2R1CYP27A1GCCYP27B1CYP24A1VDRRXRG
Genes (8): CYP24A1 CYP27A1 CYP27B1 CYP2R1 DHCR7 GC RXRG VDR
